Gene lists read by software from the paper's tables and supplementary files (Rummagene). Names were converted to human gene symbols, whatever the organism studied; row order is not kept.

Genes (11): CHMP4A, ODC1, MAP1LC3B, GALNT3, IL4I1, H4C4, H4C9, RBBP9, H2BC12, SNX13, CTDSPL
Column: 41598_2025_22116_MOESM1_ESM.docx-1-Gene

Paper: PMC12578929
